Paper: PMC6995218 (part 2 of 2)
Source: Rummagene, which extracts columns of genes from supplementary tables. Genes are given as human symbols even where the study used another organism, and not in the table's order.

Column: 12864_2020_6525_MOESM3_ESM.xlsx-D2FAST48h_vs_D4REFED48h_750_AR--Gene_Symbol
Genes (747): LGALS1, SCCPDH, NDFIP2, CTSA, PPP1CB, F2, POLR2F, MYO1C, RDH12, LDB1, RWDD1, YWHAE, TAPT1, ARHGAP22, CHRM2, LGALS2, MGLL, PCCB, RER1, FOXK1, TSHZ3, PITPNC1, NUS1, SKP1, NUBP2, ELOVL5, ERG28, LDHD, UTP23, HSD17B7, RAB11A, CD82, CYP3A7, FABP2, ITM2B, TC2N, MMS19, TNFSF10, RIPOR1, CDK1, HIBADH, DTD2, CNNM1, FADS2, MYO1B, TRAPPC4, RAB28, CLPX, PRKAR1B, HINT1, ALDH7A1, LOXL4, ECI2, SGTA, DNAJA4, PGM1, PDK3, ZNG1A, PECR, NCALD, KDM3A, PSMA5, PRKAA1, REPS2, SHOC2, HAO2, PID1, CRK, ARF1, DTX4, ZSWIM7, DHCR24, BRINP1, MRPS35, CNN3, SERPINC1, PSME3, TEN1, CHLSN, NEU2, F11, KPNA2, EDF1, PAPSS2, EIF1, PSMD7, SMARCB1, RBM45, NUDT21, DCDC2, GNG10, ZWILCH, EPCAM, HSCB, PTP4A2, NDUFB6, SLC7A3, SLC25A4, SPINK5, ZFYVE9, LPL, TDG, CBR1, CRY1, CTSV, SOD2, NSDHL, COMMD10, ELL, ACADS, COQ3, KIF25, TMPRSS12, SLC25A6, HMOX2, MAPK6, SLC71A1, BATF3, PLG, NIPSNAP1, CDKN3, DAD1, ACOX1, ILRUN, SEPTIN8, EGFR, FBXO9, JUN, INTS13, TMC5, BAK1, MOCOS, METAP2, HKDC1, SRSF5, PROC, PAH, CEPT1, NR3C1, FKBP7, PALB2, ELAVL1, CCT6A, ARPC2, ACSBG2, TTC36, PUS3, UPP2, CNTN3, FAXC, SLC30A2, TM2D2, HNRNPA2B1, ANTKMT, MOGAT1, FDX1, PRELID3A, AKR1A1, TPM1, GCNT7, DDO, ACTR6, RP2, DPYD, FAH, ACTR2, NUTF2, CYP3A4, PPP2R2C, SF3A1, DYNLT1, ZDHHC13, OXSR1, CLDN1, RHPN2, SLC25A25, CINP, CTH, ARSL, MTHFD1, ARB2A, TSPAN9, RETSAT, CENPV, RNF4, MTRFR, ELOVL6, ABCG8, NDUFB5, FBH1, UBE2J1, GATAD1, HSPA5, ELOVL1, CYP51A1, ME1, MAP2, ACAT2, EIF4EBP1, SEPTIN11, POPDC3, IGDCC3, ANGPTL4, NIPSNAP2, UHMK1, MTTP, DYNC1LI1, ZNF410, LRRC59, PSMD6, RHAG, XPR1, GGACT, YARS1, SMIM20, CDC42EP3, ODC1, SPRY1, LYSET, RAB6A, HMGCR, IGFBP7, CLYBL, TPPP2, CISH, BST1, SIRT5, DUSP14, CRTAP, GSTA2, PCK1, MPC2, DIO2, IDO2, RWDD2B, SPSB3, P4HTM, PANK3, METTL23, SKIC8, GCNT2, PRDX6, CYB5A, SLC2A3, ABCB4, VSNL1, EPAS1, FERRY3, SDC2, NDUFC2, CCDC82, ENOPH1, CCT4, LRRC31, RAB20, PRPS2, PCMTD1, EIF4E, PNRC2, NCBP2, PTDSS1, GSTP1, AGTRAP, ACOT12, HYKK, SH3KBP1, ISCA2, HIBCH, SLC1A6, FAM89A, BLZF1, MDH1, POLD3, PPM1A, C8B, BZW1, BTF3, DHRS7, SLC16A2, CCNB2, RNF8, COQ10B, COPB2, MMD, CYP4A22, SLC16A5, HAAO, PAFAH1B1, CCT5, PITPNB, BHMT, TSEN15, KDELR2, IQCJ-SCHIP1, AMD1, BBOX1, SIRT3, GPRC5C, USP10, HBZ, CASP7, NQO1, NHS, GATD1, LYPLA2, CDR2, WAPL, ITFG1, EIF3D, AIMP2, ANXA13, AACS, RHEB, NUBPL, SRM, STEAP3, LAMP1, COPS3, ALAS1, DCAKD, MAPK9, NUP50, GUK1, SGK1, MPP1, ACBD7, CLIC4, TFG, AGPAT4, LYN, PPP2CA, PSMA6, C1orf116, VMP1, LDHA, KXD1, COX4I1, WBP4, SLC25A29, DPP4, ATIC, FTCD, ACADL, PALMD, STEAP2, GSTZ1, MST1, UBE2K, HRAS, LDHB, RSU1, AKR7A2, ANAPC16, GBA2, PSMC3, BPNT1, LSS, TMEM234, ODR4, PSMB2, TNIP1, VKORC1L1, ATP6V1E1, ENO2, PHYHD1, HAL, FAM20A, BZW2, SNRPB2, DNAJC16, GATM, ECHS1, PUDP, IGFBP2, PSMC6, DLAT, IARS1, ANXA7, QNG1, HADH, SEC23A, PLSCR1, ACSL1, TPST2, TACR3, TSPAN8, BTBD1, DNAJC12, NSD3, GNPDA2, UGP2, PXMP4, KBTBD2, ZNF593, NEFH, BSG, AKR1D1, DECR1, ADORA2B, AIP, C6orf62, COPS5, PSMB4, ACAD11, TFB1M, RNASEL, KMO, COPE, GEMIN6, MFSD12, CD151, TIMCC, EPHB2, CIDEA, MAP2K2, ALDH18A1, OXNAD1, OAZ1, MCEE, FKBP5, PSMA1, RIOK3, AIDA, ASPSCR1, STOM, COMMD1, GALNT16, SNRPN, NUP43, RASL10B, REEP5, LPCAT3, NRG4, RPS6KA1, KAT2B, LRRC28, BCAP29, CMPK1, CAPZA1, GFI1B, TCEANC, SIL1, GOLT1B, PKIG, FTH1, ADIPOR2, PCYOX1, RABGAP1L, EIF2S2, MRPL38, GTF3A, ACLY, ABCG5, HMGCS1, JPT1, TLR5, IL1RAP, MPC1, BLNK, ASMTL, TMEM53, HMGCL, HEXD, FICD, RPL38, EIF4A3, NFE2L2, SYPL1, BNIP3, IRF8, ARRDC2, RAB23, RHOA, IDH3B, YPEL5, AZIN1, NDUFA11, SCD, CUTC, USP14, RRM2, PEMT, AP3S2, IDH3A, TBCA, F9, PSMA7, RNF123, CCDC28A, UBE2D3, SLC41A3, ACAA1, PSMA3, ETF1, PSMD12, PGGT1B, POLB, COLGALT2, DCLK1, CDCA3, PIGB, AHRR, C11orf96, NDUFS3, NUBP1, TMEM121, PSMC1, SETD9, PXDC1, ADCY5, MBL2, PGK1, SELENOI, HDDC2, TMC7, GLT8D1, TADA2A, ACSS3, IMPA1, SIKE1, IL1R1, UBE2J2, EREG, ACO1, GOLGA3, IFT80, AP3S1, RXRG, INSIG1, UPK3A, FST, TSPO, PLXNA4, ATP6V1B2, NDUFB10, UFM1, ANKLE2, PGRMC1, SOAT1, CARHSP1, NFS1, TENT5A, TCP11L2, SRI, ATF3, EIF2A, WWOX, SLC22A23, B4GALT4, MGST3, MRPS5, ASCC1, PDE3B, MSMO1, VDAC2, FLI1, KYNU, TOR1B, SRP14, PGPEP1L, ZHX1, CCNG2, NSA2, SLC6A6, CCDC167, SLC47A2, FBXO48, ADHFE1, TTR, LPIN2, KIAA0319L, GJA1, COMT, PKP2, ABCB11, TRAM1, PROZ, EIF5B, VAV2, ANKRD22, MBP, PEX11G, ZC3H14, EXOG, PSMD14, WWC2, UQCC1, DHCR7, TARS1, MFSD2A, ANKFY1, HIPK2, COA7, PLIN2, RASSF2, GPI, OR8D4, RAN, RAB1A, NDRG1, RAB5A, FAM20C, MAPKAPK2, RBM33, BLMH, COQ9, GRAMD1B, FERMT2, PDCD4, KRT222, TCEANC2, ZNF706, CDV3, YIPF5, LRRD1, ADH5, MGST1, TBC1D7, SAR1B, EFHC1, AIF1L, TRIP13, BCL2L1, BCL2L14, MASP2, ANXA2, NFU1, RHOB, IP6K2, MATCAP1, HSD11B2, PTGES3L-AARSD1, SLC9A7, MRPL48, SSPN, AADAT, HACD1, FABP7, ZNF609, CRHR2, RIMOC1, SELENOS, BUB3, SLC25A3, PHF6, PROK2, SFTPA2, PDSS1, NR0B1, NAV2, MGAM, TMEM120A, CXXC5, TMT1A, TM4SF4, ADSL, THYN1, HADHB, POMK, LGALSL, MKLN1, BTG1, PTPN12, PPA1, VWF, DDT, CCT8, CYP2D6, ZYG11B, TK1, PACS2, CETP, PSMG2, SRGAP3, SOCS6, TLCD1, EHHADH, CRNKL1, LGMN, APMAP, SLC35H1, LYSMD3, PSTPIP1, OMA1, GDI2, NT5DC2, GCDH, COPG1, CAST, POP4, CTNNB1, IPO9, CCND1, ADAT2, HYI, MIMS1, NEU4, C5orf15, WSCD2, P4HB, NUB1, PAQR5, COX5A, GC, REXO2, GPN3, ANGPTL3, ATP5PB, WDR12, RBX1, HARBI1, UBXN4, IGFBP1, PHF11, PUM3, LIPG, PPFIBP1, GLIPR2, SLC16A10, RPL22L1, S100Z, DMAC2L, CCN1, ANKH, RHOC, ATP6V1G1, HMGN3, ACACB, YPEL1, C1S, ASF1A, UBE3D, NRSN1, DDX21, UGT2A3, ZBTB25, EHBP1, GMPPB, THAP4, GFUS, TBPL1, VSIG10, TRNT1, GNB1, PDCD2L, TLNRD1, NMT2

Column: 12864_2020_6525_MOESM6_ESM.xlsx-Conc_Lipid_97_AR-DE-Symbol
Caption: AR-DEGs that are found across the cytoplasm, cell membrane and extracellular space (Additional file **6**)  Additional file 6: Over-represented canonical and functional pathways identified by IPA in the D2FAST48h vs D4REFED48h contrast. A Microsoft Excel file containing eight worksheets of AR-DEGs (FDR adjusted P ≤ 0.05) mapped to over-represented canonical and functional pathways. Each worksheet provides the gene symbol, Entrez gene name, log2 ratio, cellular location and type of gene
Genes (96): OMA1, MTTP, ELOVL5, HSPA5, LYPLA2, DHCR24, PCK1, NUS1, SGK1, MGLL, F2, ADIPOR2, ACSL1, CYP3A4, FADS2, ANGPTL3, ANGPTL4, DECR1, BCL2L1, IL1R1, LIPG, PITPNB, VAV2, SRGAP3, ABCG8, ELOVL1, LPCAT3, FLI1, ELL, CYP3A7, SOD2, SOAT1, ACADL, NQO1, PEMT, MBP, MOGAT1, HADH, RXRG, DIO2, LPL, RHOA, COMT, UHMK1, KDM3A, CIDEA, PLIN2, AGPAT4, PLG, ARF1, ABCG5, FABP2, BPNT1, HMGCR, CTNNB1, ABCB4, TTR, ACLY, MAPKAPK2, PDE3B, BHMT, CRHR2, RDH12, CETP, ABCB11, JUN, NEU4, NEU2, DHCR7, GC, GATM, PTDSS1, WWOX, NR0B1, EHHADH, HRAS, ATF3, SCD, PRKAA1, ACACB, TNFSF10, GBA2, TLR5, HINT1, MPC1, SLC16A2, ACAT2, HSD11B2, INSIG1, EGFR, MFSD2A, NR3C1, CRY1, ADORA2B, PRDX6, SIRT3

Column: 12864_2020_6525_MOESM6_ESM.xlsx-Sirtuin_Sign_30_AR-DEG-Symbol
Genes (30): PGK1, SF3A1, AGTRAP, EPAS1, LDHB, ACLY, VDAC2, PRKAA1, SOD2, NFE2L2, LDHA, NDUFB5, TSPO, ACADL, SIRT5, MAPK6, SLC25A4, JUN, NQO1, PCK1, ATP5PB, NDUFA11, SLC25A6, NDRG1, NDUFS3, SIRT3, NDUFB10, POLR2F, LDHD, NDUFB6

Column: 12864_2020_6525_MOESM6_ESM.xlsx-LPS-IL1_RXR_Funct_24_AR-DEG-Symbol
Genes (24): FABP2, ACSL1, CYP3A4, GSTA2, ALDH18A1, PAPSS2, ALAS1, FABP7, HMGCS1, JUN, ABCG5, CYP3A7, CETP, IL1R1, ACSBG2, MGST1, IL1RAP, ACOX1, MAPK9, ALDH7A1, GSTP1, ABCB11, ABCG8, MGST3

Column: 12864_2020_6525_MOESM1_ESM.xlsx-K-means_clusters_FDR_adj_P_0_05-Unnamed_1
Caption: during the fasting-refeeding perturbation (Panel a). This heat map, representing two-way hierarchical clustering of **1**  Additional file 1: K-means clusters identified from four pairwise contrasts of fasting and refeeding conditions. A Microsoft Excel file containing two worksheets named: “K-means clusters_FDR adj P≤0.05” and “Plots of K-Means Clusters (C0-C9)”. The first worksheet provides an annotated list of the 196 DEGs assigned to 10 clusters (C0-C9) of functionally-related hepatic genes. Information is provided on each DEG including the RIGG oligo ID, gene symbol, gene description, log2 fold-change (FC) of pairwise contrasts of fasting (C1 and C2) and refeeding (C3 and C4) conditions, and the cluster number. The second worksheet contains a PowerPoint figure composed of 10 K-Means Clusters that differentially respond to fasting and refeeding conditions
Genes (146): QNG1, YARS1, DMAC2L, AMD1, MSMO1, PECR, MCM4, SLC16A2, GMNN, DHCR24, NCALD, TNFSF10, HSD17B7, ME1, DNAJC12, IGFBP2, TMEM120A, ADSL, HIPK2, RHBDF1, LEAP2, IDO2, CAST, ACSL1, KMO, RSU1, COMT, TYMS, HYKK, RBBP4, MAPK6, TLNRD1, HSP90AB1, PUM3, KDELR2, PANK1, CITED4, RRM2, GGACT, PGM1, MAP2, UBE2K, BNIP3, PSMA5, INSIG1, ACAA1, SIRT5, ELOVL5, UTS2, FTCD, ACSBG2, PCMTD1, METAP2, PSMD7, CCT8, SIRT3, SIGIRR, SLC16A5, LSS, SRSF5, PSMD6, IL15, PSMA7, ARPC2, LPCAT3, CPB2, DIO2, JUN, FBH1, CCT5, ATIC, SKAP2, ELOVL6, LPIN2, EPHB2, GPI, NUS1, CEPT1, AACS, PPFIBP1, DYNC1LI1, EIF4H, FKBP5, ODC1, SKP2, LDHB, PSMC6, CETP, POPDC1, ACAD11, CCT4, RAB1A, KYNU, AZIN1, TPST2, KARS1, SLC25A29, SESN1, AP3S2, UPP2, ECI2, CD151, VSNL1, METTL23, TAT, ACO1, RAB6A, PFN2, IP6K2, ACOX1, HAL, HKDC1, CIDEA, EIF4EBP1, DYNLT1, PDCD4, GRAMD1B, PLIN2, CREB3L3, HMOX2, C1orf116, NSDHL, ANKH, PGP, PCNA, VMP1, NUBP2, BATF3, PDHA1, RAN, ETFRF1, SLC35H1, YWHAH, SAMD12, PRPS2, IRF8, CYP51A1, MCEE, HADHB, TBCA, AIMP2, TRNT1, PROZ, EPCAM, ERG28, EHHADH

Column: 12864_2020_6525_MOESM1_ESM.xlsx-K-means_clusters_FDR_adj_P_0_05-Plots_of_relative_gene_expression_for_10_K-means_clusters
Genes (13): RBBP4, PSMD6, GPI, AMD1, MAPK6, PSMA7, ELOVL5, PGM1, GMNN, PSMD7, PSMA5, PSMC6, LPCAT3

Column: 12864_2020_6525_MOESM4_ESM.xlsx-Lipid_Synthesis_107_AR-DEGs-Symbol
Caption: Additional file **4**  Additional file 4: Over-represented canonical and functional pathways identified by IPA in the D2FED48h vs D2FAST48h contrast. A Microsoft Excel file containing eight worksheets of AR-DEGs (FDR adjusted P ≤ 0.05) mapped to over-represented canonical and functional pathways. Each worksheet provides the gene symbol, Entrez gene name, log2 ratio, cellular location and type of gene
Genes (106): ODC1, RARRES2, SERPINA1, ALB, IDH1, SOAT1, CEPT1, SGPL1, CTNNB1, ME1, PLG, MIF, IL15, CETP, DHCR7, ELAVL1, FDX1, BAK1, STARD4, DHCR24, ELOVL6, EGF, FADS2, MOGAT1, ACAT1, AGT, EREG, SSPN, PCYT2, APOA5, BNIP3, WWOX, TNFSF10, GNAI3, INSIG1, ACLY, STS, ABCG5, CAMP, CYP3A4, ACOX2, AKR1D1, LPGAT1, EGFR, PGD, F2, IMPA1, ELOVL7, RHOA, PDHA1, SIGIRR, ACSL1, NR3C1, LYN, DPP4, SERPINC1, HMOX2, PLIN2, ELOVL5, RAC1, CYP51A1, VTN, SH3KBP1, ADH5, ACADL, CRHR2, CRY1, SCARB1, HACD1, ARF1, ACAT2, PTGES3, DPM1, ACSM3, FITM2, HMGCR, IGFBP2, GPAT3, PCYT1A, LSS, GPAT4, IGFBP7, MGST3, VWF, PDSS1, RALA, PRKAA1, DECR1, BCL2L1, DLAT, CREB3L3, CADM1, BHMT, DECR2, PTDSS1, PIGB, CD82, NR0B1, HSD17B7, FAAH, SCD, NUS1, LPL, TRPV2, MTTP, ELOVL2

Column: 12864_2020_6525_MOESM4_ESM.xlsx-Disorders_Lipid_Metab_36_ARDEGs-Symbol
Genes (36): TOP2A, ACADL, IDH1, STEAP2, HEXA, HADHB, NR3C1, ACADS, HMGCR, CETP, ABCG5, DPP4, SOD2, F2, CREB3L3, PPP3R1, POLB, APOA5, MTTP, ETFA, SIRT3, LPL, PCYT1A, ACAT1, ANGPTL4, SCD, SOAT1, NR3C2, FITM2, FAAH, HRAS, GCDH, ACAT2, ACOX1, ANGPTL3, INSIG1

Column: 12864_2020_6525_MOESM4_ESM.xlsx-Oxidation_Fatty_Acids_28_DEGs-Symbol
Genes (27): AKR1D1, GCDH, ECHS1, HADHB, ADHFE1, ACOX1, ADH5, CYP3A7, ACAA1, ACAA2, ACOX2, AUH, EHHADH, CYP51A1, ALDH7A1, ECI2, ALDH9A1, ACADL, ACADS, ACADSB, CYP2D6, ACAT2, AKR1A1, ACSL1, ACAT1, ACAD11, CYP4A22

Column: 12864_2020_6525_MOESM4_ESM.xlsx-LPS-IL1_Inhibition_RXR_Function-Symbol
Genes (25): ALAS1, ACOX1, IL1R1, SCARB1, ACOX2, ACSBG2, MGST1, GSTK1, FMO4, HMGCS1, PAPSS2, CYP3A7, ALDH9A1, IL1RAP, ACSL1, ABCG5, JUN, GSTO1, MGST3, GSTA2, ALDH7A1, FABP7, CETP, ALDH18A1, CYP3A4

Column: 12864_2020_6525_MOESM4_ESM.xlsx-NRF2-Mediated_Oxidative_Stress-Symbol
Genes (26): JUN, GSTA2, GSTO1, DNAJC8, MAP2K3, DNAJC1, RBX1, CBR1, AKR1A1, SOD2, DNAJC15, UBE2K, MAP2K2, DNAJC3, FTH1, ACTG1, MGST3, HERPUD1, SCARB1, AKR7A2, GSTK1, USP14, FKBP5, DNAJC16, HRAS, MGST1

Column: 12864_2020_6525_MOESM4_ESM.xlsx-LXR-RXR_Activation_18_DEGs-Symbol
Genes (18): TTR, SERPINA1, APOA5, HMGCR, AMBP, CYP51A1, ALB, LPL, VTN, PCYOX1, GC, SCD, IL1R1, ECHS1, CETP, ABCG5, IL1RAP, AGT

Column: 12864_2020_6525_MOESM4_ESM.xlsx-FXR-RXR_Activation_14_DEGs-Symbol
Genes (14): AMBP, FBP1, SERPINA1, CETP, PCYOX1, TTR, SCARB1, AGT, LPL, GC, ABCG5, VTN, MTTP, ALB

Column: 12864_2020_6525_MOESM4_ESM.xlsx-Coagulation_System_8_DEGs-Symbol
Genes (8): F9, VWF, PLG, SERPINA1, SERPINC1, PROC, F2, F11

Column: 12864_2020_6525_MOESM8_ESM.xlsx-Pearson_s_Correlation_Array-PCR-Unnamed_1
Caption: responses of 11 candidate genes as determined by microarray and qRT-PCR analyses (Additional file **8**)  Additional file 8: Pearson’s Correlation Analysis of gene expression levels of 10 DEGs determined by genome microarray and verified by qRT-PCR analyses. A Microsoft Excel file containing the average normalized expression level (log2 ratio) of 10 DEGs as determined by both microarray analysis and qRT-PCR analysis. The Pearson’s correlation coefficient (r = 0.970; P ≤ 0.01, 8 degrees of freedom) indicates a highly significant correlation between gene expression levels obtained from both microarray and qRT-PCR analyses
Genes (6): LPIN2, ACLY, SCD, PANK1, IL15, UPP2

Column: 12864_2020_6525_MOESM8_ESM.xlsx-Pearson_s_Correlation_Array-PCR-Unnamed_7
Genes (5): ME1, PPARG, LDHB, GAPDH, FAT1
